Paper: PMC11310761
Source: Rummagene, which extracts columns of genes from supplementary tables. Genes are given as human symbols even where the study used another organism, and not in the table's order.

Column: CAM4-13-e70088-s002.xlsx-S1_table-Supplementary_Table_S1_List_of_Illumina_probes_differentially_expressed_P_0_01_FC_1_5_in_pCR_vs_non-pCR_MIBC_patients_prior_to_neoadjuvant_chemotherapy
Genes (918): RAMP3 FZD10 PCDHAC2 OLIG1 RETREG1 SIGLEC11 TAS1R3 PM20D1 BEST4 STMN4 FBP2 MYEOV WSCD2 MUC6 MATN4 FRMD5 PPM1E GSTM5 C12orf42 SSTR5 GAL ESPNL LRRN2 SHISA8 SLC25A35 CD180 ZNF804B ITGA2B PZP CXCL5 SULT1B1 GSTA2 TRIM54 STAB2 SCN8A CCDC190 BLK PRSS33 RAET1L MGAT5B GRIA2 SLC45A2 CCDC78 HES7 GAP43 PCDHA10 CLVS1 OGN CRHR2 S100A9 CYP3A43 COL22A1 SCML2 BAAT CLEC17A LTF P2RY12 PCDHA11 KIF19 ACY3 FYB2 CAMK2B PLPPR1 RTBDN SBK3 TLCD4-RWDD3 HOXC8 NBPF4 PGAM2 CKMT2 CADM3 FAM184A GTF2H2C_2 SERPINB5 FAM171A1 NAPSA PCDHA5 TAC3 CDH2 HAS1 EMILIN3 DMKN IL12A DNAH17 CRH TARP TRIM36 SLC7A9 TTPA MYC CTRC KCTD16 HSF5 UGT1A8 RIMS4 STEAP1B CACNA1A CGREF1 NMNAT3 KIF26A PCDHA6 RNF112 SLC38A5 CHRM4 HCN4 S100A8 FIGNL2 SLC2A4 STXBP1 SLC5A9 A2ML1 ITPKA DIRAS3 ALOXE3 ZDBF2 TEX55 SCN5A VWA5B2 CCL20 TRPM5 MLXIPL KLK11 KCNQ4 B3GAT1 PLLP PCDH19 CCL19 KNDC1 HPD CERKL TUBAL3 MAT1A INSYN2A MPV17L CYP2W1 TLL1 ATP6V0D2 NTNG1 RASGRF2 SPRR2A OXCT1 SCN9A MELTF TM4SF19 PGLYRP3 PCDHA1 SLC4A8 GRIN3A TENM2 CCDC13 NHLH2 BEND4 CFAP58 CDK5R2 ALOX12B HMGA2 ATP13A5 IGF2BP2 SCHIP1 SLC39A2 PCDH20 SERPINB13 NR1H4 SLC25A18 HS3ST4 GPR156 IGSF5 SYT12 P2RX1 SLC26A7 DUOXA2 SYP EREG SCEL CARMIL3 EPHA8 SLC3A1 FAM184B MEGF11 IGFBPL1 SLC6A2 KRT10 UPK1A TFF2 CNKSR2 SUCNR1 SOD3 BHMT CLDN10 ALOX15 MMP7 COL11A2 MAGEA4 SMTNL2 METTL24 DIRAS1 PPP1R14C STPG3 DLG2 BHMT2 TNNT3 APOBEC3A LY6D GINS3 FAM90A1 SLC7A11 CYP2D6 RPL39L PDZRN4 SERPINA4 ACTG2 LIPC LCT NT5E C2CD4A SLC5A1 THBS4 SAXO2 MAFA CHRDL2 TGM3 DLX1 CDHR5 RYR3 ZNF837 ZBTB16 GLP1R TCP10L MEIOC FOXA3 BCL2L10 PEG10 TMEM63C OR52N1 NTRK2 ISM2 PTGIS CALML3 CBLN1 TGM1 FAXC SCRG1 RGS9 FRMPD1 GABRG2 FOXN4 GPR25 LMAN1L FBXL16 PKP1 SMIM24 PLA2G2A SPEG GUCA1A CNN1 NGFR ATP1A3 ACTN3 MYOM1 SMPX ANKRD30BL SULT4A1 NMU OTULINL CALB1 HRK MYB DUSP2 HFM1 TMEM151A POU2F3 GNG10 TDRD9 DNER RAB44 ASCL2 PRELID3A TFF1 ALX1 MYH16 CACNA1G TPSAB1 RHCG VGF HOXC10 VWA5B1 DES MT1G STAC H2AC7 CDH12 HBA1 JAKMIP2 TMPRSS7 DCBLD2 HS6ST2 TMEM59L KRT4 SRPX NME9 CPLX3 NECAB1 COL4A3 SLC28A2 NPTX1 ARC CD3G PCDHA2 CHL1 NFE2L3 SPRR1A NPB KLK2 OR51I1 TMEM156 COL6A6 ENTREP1 CDKL2 MYO15A GBP6 PNOC CACNA2D3 PNMT CHRNB2 ONECUT2 OSR2 HYDIN RTN4RL1 RAC3 CCN5 TDRD1 SLC51A WFDC5 CACNA1B MOGAT2 SLC10A1 EMID1 SLC5A5 VAX1 EYS ACKR1 HLA-DRB5 SEZ6 CLEC4D CFAP52 MMP10 ANXA10 LAMA3 BRSK2 ARTN SYT3 MT1X GRIN1 HEPACAM2 HPSE2 AQP6 PROC UGT2B11 HLA-DQA2 ODAD1 FRMPD4 CHIT1 CX3CR1 HOXA9 GPT LHX6 FCER2 PLPPR4 S1PR4 NLRP7 SULT2A1 NTRK3 KRT83 CNTFR IQCJ STXBP6 PTGFR C2orf72 APOD GALNT5 CHD5 SH3GL2 PCDH10 C2CD4C SLC34A3 RBM38 NRN1 GNG4 BOP1 KCNJ11 TAC1 TAS1R1 TMPRSS11A MMP16 CYP1A1 ABCA13 FXYD4 KIRREL3 POU2AF3 MSLN NSG2 UNC79 GPR78 FBXO43 LRAT CABP7 PSG4 LIPK DMRTA2 HOXD11 RGL4 NXPH1 UBQLNL PLA2G3 C9 TLE6 CWH43 ADAM33 LINGO1 CNGB1 TENM1 NWD2 JPH3 DIO1 TTR CLCA4 PIGR CASQ2 TMEM151B KIF1A TMEM171 CIDEA OR8G1 HOXC9 DNAH8 RTL1 SCGB3A1 SLC25A52 SLC9A3 RTN4RL2 ZIC5 SLC22A1 FABP5 ANKS1B KISS1R CAMKV WASHC2A CHN2 ADTRP ELOVL4 CALB2 CXorf65 SYNPO2 TCF24 ANKRD33 CCL7 SLC1A7 SEZ6L SHBG TLX2 PRIMA1 CFTR ESPN GPR149 PKHD1L1 CNR2 BNC1 ZNF716 MREG TENT5B CPA4 PAK3 DNAH10 REG4 ALKAL1 MAGEA11 LEFTY1 CNGA3 PSORS1C2 PROX2 SOX18 CCNA1 EN1 SLC25A41 APLNR CASR UGT2B15 LYPD1 ZBBX GRIK2 ELAPOR1 CR1L APOA2 PRUNE2 SLCO5A1 RGS22 ICAM4 TAGLN3 ELN NLRP12 PLA2G10 GPR143 DMBT1 ZDHHC19 LMX1B PHGR1 VNN1 H1-1 NMNAT2 PIWIL2 NPAP1 HABP2 ANKRD31 MS4A7 ZNF114 ZNF728 KCTD8 NPTX2 ELAVL2 SLC34A2 SGCA SHISA6 SCN4B SPAG6 APLP1 SLC52A1 FGF13 SLC16A9 GOLGA7B SLC5A7 TERB1 TMEM35A KLK6 TMEFF2 GSTM3 SLC9C1 MAST1 CRB2 LTK LINGO2 NEFH PCDHGB1 CKMT1A LAMB4 HSD17B1 CA8 HNF1A GATM RGS13 PCDHA13 TMC8 NKAIN4 SLC14A2 STC1 BMX AADAC CHST5 CXCL6 CHAT HOXC11 PGLYRP4 GPR37 EEF1A2 VWDE ADD2 SOHLH1 AGBL2 CTAGE6 ACTL8 CRYAB ASTN2 DPP10 BAMBI GSG1 OPRK1 ONECUT1 SPRR1B ITGAD SLC25A21 PKD1L1 CA2 WNT10B PIP5K1B ST18 DSG3 AOX1 ADRA2B SIGLEC14 POU5F1B SAA1 ZNF732 GRPR FGF12 AZGP1 FHAD1 SYN2 TRMT9B AMHR2 VIPR2 CCK SLC38A3 KLHL14 FAIM2 ANO1 ENTREP2 TCF21 FIBCD1 UGT2B17 FCRLA FBLL1 CXCR5 CPA6 NEXMIF EPYC LRP4 TMEM145 DLGAP3 MMP3 FBXO8 AK5 ZNF280B SH2D5 ABCG8 KCNJ12 LRRC55 GABRQ BEGAIN CA4 SLC12A3 IL1B PRG2 CCDC177 PLAT CNTNAP4 ST8SIA2 LPL KLK7 PEX5L HYAL1 SPIB TCL1A MUC16 COX8C DDN MORN3 ZIC1 CFP SHISAL2A COX4I2 TEX15 CLDN6 KIAA1549L ALOX12 IL17C CCDC85A FADS6 PGM5 HEATR4 KLK13 SCNN1B HOXC6 AARD SLC10A4 HSPB2 TUBB3 UNC13A PABPC5 G6PC1 HOXC5 PROCA1 AHRR ANXA9 FGG TMEM233 GRIK4 PI16 KCNC1 GPR15 BARX1 HPN B3GALT2 SLC16A12 MYBPH FXYD1 GABBR2 TACR3 CSPG5 INSL3 INSM1 SLC26A5 RNF182 CCDC73 LEFTY2 NCKAP5 SNTG2 MYT1 SELE MUC2 PIWIL1 PCDHB8 TH SOX10 OVCA2 PCP4 KMO LGR6 EMX2 GPR82 RIMBP3 DLL3 CASP14 MYLK4 MMRN2 DTNA MYH15 ADH4 ARSI NHLRC4 PDZK1IP1 SULT1C2 ZYG11A DNAJC28 DMC1 PTPRZ1 PODXL FEZF1 SLC10A6 ADGRD2 GSTA1 DLEU7 RBM20 NRCAM C11orf96 SLC38A4 RSPO4 OGDHL ANO3 PLAAT1 C7 KLK8 TNNI3 CALML5 FMO2 RIMBP2 GALNT13 S100A14 PRAP1 WNK4 HES6 ZNF432 NELL1 GABRB2 SCML4 EFNB3 GBA3 KCNH6 LRRN4CL PINLYP ST8SIA5 MYH11 CFAP65 PRLR RSPO2 KCNN1 KLRF1 CTSE ASTL TTC16 SERPINB7 RP1L1 CFAP61 PTH2R ASTN1 INHBE MED18 MYO3A CD7 KCNH4 TMEM191C PLD4 SIRPD TMPRSS11E DRD1 IDO2 C7orf33 ATP6V1C2 CHST4 CDH19 SLC6A17 LRRC26 COCH PLCXD3 LHX9 KRT6B LCNL1 SPNS3 KRT81 NTNG2 PROX1 PNMA5 ZNF365 VCX3B FLG H4C6 C1QL2 TLX1 CLCNKA ALB NMUR1 SPINK5 LAMC2 STAC2 ATOH8 CLDN19 MUC5B PCDH15 SCT ITIH2 SDR16C5 ZNF534 NRXN1 ELFN2 WDR49 CSF3 IL36RN ACTC1 ZNF135 SRD5A2 CHODL HSPB7 RIMS2 FGFR2 SFTPA1 DMGDH REN NCCRP1 PLPPR3 SCN2A SBSN SCG2 MDGA2 DISP3 PRDM16 PRSS1 CCL5 ECHDC3 OSBPL6 PTPRD NRK OLFM1 TMEM132C TOX NAA11 CNTN6 BIRC7 LHFPL5 CTNND2 PAX6 LRRC10B PLPP4 MAP7D2 CST1 UNC80 KCNH3 CD6 TMEM191B RNF183 SH2D7 SLC1A2 CFAP20DC MS4A1 ADRB3 TFAP2B ADAD2 TFF3 STUM CHST9 KRTDAP CDH17 DLX2 ECEL1 NEFM RASAL3 PCYT1B FOSB CNR1 RELN POU2AF2 CD19 RNF157 HPDL TUBB2B SRL RAD54B YBX2 TMEM229A TPSB2 FGB CSDC2 CALHM3 VSNL1 NCAM2 COL2A1 SFRP4 TBR1 CORO2B XCR1 ADARB2 PKDCC SPAG17 RNASE2 TOMM20L FAM81A CPLX2 FAM178B DNAJC6 CAMK2N2 NTF4

Column: CAM4-13-e70088-s004.xlsx-ST4-Supplementary_Table_S4_List_of_the_56_selected_immune_related_proteins_assessed_by_DSP_in_pCR_vs_non-pCR_MIBC_patients_prior_to_NAC_treatment
Genes (35): PTPRC CD80 CD276 PDCD1LG2 PTEN ICOS CD8A CD40 ENTPD1 CD4 VSIR ESR1 CD163 FOXP3 CD34 IDO1 STING1 BCL2 CD68 TNFRSF18 CD27 LAG3 GZMB ARG1 SMN1 HAVCR2 GAPDH CEACAM8 CD274 IL7R CD44 NCAM1 PECAM1 CTLA4 CD14
